Paper: PMC7246025 (part 2 of 2)
Source: Rummagene, which extracts columns of genes from supplementary tables. Genes are given as human symbols even where the study used another organism, and not in the table's order.

Column: peerj-08-8873-s011.xls-overlap-Unnamed_2
Genes (112): ADAMTS1, AGT, ANK3, ANXA4, ATP1A2, BMPER, C3, CABP5, CADM2, CAV1, CAV2, CCDC80, CD24, CFI, CHI3L1, CLU, CLUL1, CNGA1, CNGB1, COLEC12, CP, CRYAB, CXCL14, CYBRD1, DAB2, DAPL1, DHRS3, DNER, DSP, EDNRB, EFEMP1, FABP7, FAP, FBLN5, FOS, FRZB, GABRG2, GFAP, GNAT1, GPR160, GPX3, GRIA2, GUCA1B, GUCA1C, GULP1, HLA-DPA1, HLA-DRA, IFI16, IMPG1, ISL1, LRRC39, LUM, LYZ, MAB21L2, MAN1A1, NCEH1, NDP, NEFL, NPVF, PAX6, PCP4, PDE6A, PHLDA1, PLA2G5, PLP1, PLPP3, PLXDC2, PPEF2, PRAME, PRELP, PRSS35, PTGFR, PTPRZ1, PVALB, PYGL, RAB31, RASGRP1, RASSF2, RBMS1, RCAN2, RDH12, RHO, RLBP1, ROBO1, ROM1, RP1, RRAS, RS1, SAG, SATB1, SCN2A, SERPINA3, SERPING1, SLC6A1, SLFN13, SPOCK1, SPRY2, ST6GALNAC2, SULF1, SULF2, SYNPR, TF, TFF1, TMEM47, TRIM22, TRPM1, TRPM3, TTR, USH2A, VWA5A, VXN, WIF1

Column: peerj-08-8873-s008.xlsx-Sheet1-Supplementary_Table_1_Retinoblastoma_progression_signatures
Caption: as log fold change larger than 1 and FDR less than 0.05 (Fig. 2B; **Table S1**)  Retinoblastoma progression signatures  Click here for additional data file
Genes (358): A2M, ABCA4, ABLIM1, ADAMTS1, AGT, AHR, AKAP11, ALG8, AMD1, ANK3, ANKRD33, ANKRD37, ANLN, ANO2, ANXA4, APPL1, ARHGAP24, ARHGEF9, ARLN, ASAH1, ASB8, ASPM, ATP6AP2, ATP6V0E1, ATP6V1A, AURKB, BARD1, BCHE, BCL11B, BCLAF3, BDH1, BMAL1, BTG1, BUB1, BUB1B, C9orf40, CA12, CADM1, CADM2, CALM1, CAPZA2, CCDC60, CCDC85A, CCNA1, CCNB2, CCNE1, CCNE2, CDC20, CDC6, CDCA8, CDH12, CDK1, CDR2, CEBPD, CENPA, CENPK, CENPU, CEP152, CEP55, CFAP36, CHEK1, CHMP2B, CHRNA5, CHST9, CIRBP, CITED2, CKLF, CLUL1, CLVS1, CNGB1, COL16A1, CPEB4, CPM, CPXM1, CRYM, CTSZ, CTTNBP2, DCAF6, DEPDC1B, DIS3L, DLGAP5, DNAJB14, DNAJC19, DNER, DPYSL3, DRD4, DSCAML1, DSCC1, DTL, DYNLT2B, EBAG9, EBF1, EDNRB, EFR3A, ELAVL4, ELOVL4, EPB41L2, ERLIN1, ESCO2, ETFRF1, EXOC6, F3, FABP3, FABP7, FAIM, FAM111B, FAM169A, FAM174A, FAM3C, FANCI, FBXW11, FEN1, FOXM1, FRZB, FST, GABRR1, GALNT1, GLUL, GNAT1, GNB1, GNG4, GNGT1, GOLGA4, GOT1, GPM6B, GPR37, GPX3, GRM6, GSAP, GSTA4, GULP1, HADHB, HELLS, HJURP, HMGB3, HMGN5, HNRNPAB, HPS5, HSD17B2, HTR1F, ID2, IDH2, IGDCC3, IGF2BP3, IGFBP2, IGIP, IL6ST, INSM1, IQGAP2, ISL1, ITM2A, JAK1, KCNB1, KCNJ13, KCNJ14, KCNK1, KCTD8, KDM5B, KIF11, KIF15, KIF20A, KIF21A, KIF23, KIF2C, KIFC1, KLHL7, KLHL8, KNTC1, KPNA3, KRR1, KYAT3, LDOC1, LGALS1, LGALSL, LIG1, LITAF, LOXL1, LRRC39, LRRC4C, LYRM7, LYST, MACIR, MANSC1, MCM10, MCM2, MCM6, MCUR1, ME1, MEF2C, MELK, MKI67, MMS22L, MND1, MNDA, MNS1, MNX1, MT1H, MTHFD1L, MTHFD2, MTTP, MYCN, MYLK, NAP1L3, NCAPG, NCBP1, NDC80, NDP, NEFM, NEK2, NEURL1B, NMU, NRL, NT5DC2, NUP85, NUSAP1, OIP5, OLFM1, OSBPL1A, PBK, PCLAF, PCYOX1L, PDCD4, PDE6B, PDE6C, PEX7, PHYHIPL, PIK3CA, PIMREG, PINK1, PLEKHB2, PLOD2, PLPP2, PNPLA4, PNRC1, PODXL, POGLUT3, PON2, POU4F1, PPM1H, PPP2R2C, PPP3R1, PROX1, PRPH, PRPH2, PSMD7, PTGDS, PTN, PTP4A3, QDPR, RAB18, RAB20, RAB29, RAB9A, RAD54L, RARRES1, RARRES2, RASSF4, RBFOX2, RDH10, RDH12, RGR, RMI2, RNF183, RNPC3, ROM1, RORB, RRAGC, RRH, RRM2, RSKR, S100A13, SACK1D, SAMD11, SAMD7, SCAPER, SEC22B, SEC22C, SELENOP, SEMA3E, SERPINI1, SERTAD4, SGCD, SGIP1, SH3BGRL, SKA3, SLC17A6, SLC37A4, SLC38A5, SLN, SMIM14, SMIM20, SNTB2, SORBS2, SOWAHC, SP5, SPARC, SPP1, SPRED1, SQSTM1, ST6GALNAC2, STAC2, SUSD3, SYK, TAFA4, TBC1D32, TBX2, TCEAL3, TCEAL6, TCF19, TDRD7, TF, TFAP2B, THSD7B, TIMM50, TK1, TM2D1, TMBIM4, TMEM47, TMEM9B, TMSB15A, TNIK, TOGARAM1, TOP2A, TPD52, TPX2, TRIB2, TRIM52, TRPM1, UBE2C, UBE2T, UBR3, UBXN4, UFL1, UFSP2, USP16, VAPA, VIM, VPS29, VSTM2B, VSX1, VSX2, VXN, WAPL, WBP4, WDFY1, WIF1, WSCD1, YBX3, ZHX2, ZNF106, ZNF12, ZNF148, ZNF226, ZNF24, ZNF277, ZNF540, ZNF654, ZWINT

Column: peerj-08-8873-s008.xlsx-Sheet1-Unnamed_1
Caption: as log fold change larger than 1 and FDR less than 0.05 (Fig. 2B; **Table S1**)  Retinoblastoma progression signatures  Click here for additional data file
Genes (105): ABLIM1, ADPRM, AHCYL2, ANKRD42, ARHGAP10, ARHGAP26, ARSG, BBS9, BCO2, CABP5, CENPM, CHEK1, CLUL1, CNGA1, CNGB1, CNKSR2, CNTN4, DAPL1, DDC, DNAI4, E2F1, EBF4, EPHA3, ESRRB, FABP12, FBXO32, FBXO36, FGF1, FJX1, GLS, GRB10, GSKIP, HCN3, HKDC1, IL18, IMPG1, KDR, KIFC1, LIFR, LMLN, LRP2BP, LRRC39, LRRC4C, MBNL2, MCM2, MCM3, MCM5, MCM6, MCM7, METTL2A, MKI67, MYBL2, MYO6, NRG4, NRL, NUSAP1, OVCH2, PCARE, PCDH15, PDE8B, PIH1D2, PKP1, PLK1, POC5, PODXL, PPARA, PRCD, PRR11, RASSF2, RDH12, RDH8, RGR, RHO, RNF150, ROM1, RPL39L, SAG, SALL1, SAMD5, SATB1, SEL1L3, SGMS1, SLBP, SNX30, SORBS2, SPATA31G1, SPRY2, TAOK3, TCF19, TDRD7, TEX47, TIGD4, TMEM8B, TOP2A, TSPAN14, TTC39C, UBR7, UHRF1, UNC13C, UNG, VSX1, VWA8, WFDC10B, XIAP, YPEL2

Column: peerj-08-8873-s008.xlsx-Sheet1-Unnamed_2
Caption: as log fold change larger than 1 and FDR less than 0.05 (Fig. 2B; **Table S1**)  Retinoblastoma progression signatures  Click here for additional data file
Genes (21): ABLIM1, CHEK1, CLUL1, CNGB1, KIFC1, LRRC39, LRRC4C, MCM2, MCM6, MKI67, NRL, NUSAP1, PODXL, RDH12, RGR, ROM1, SORBS2, TCF19, TDRD7, TOP2A, VSX1

Column: peerj-08-8873-s010.xls-subtype-Unnamed_1; peerj-08-8873-s010.xls-progression-Unnamed_1
Caption: was the less progressive subtype of the four RB subtypes (Fig. 5b; Fig. S6; **Table S3**)  The statistical results of a post hoc test (Tukey HSD test) for 5 gene signatures  Click here for additional data file
Genes (5): CLUL1, CNGB1, LRRC39, RDH12, ROM1

Column: peerj-08-8873-s009.xlsx-Sheet1-supplementary_Table_2_RB_subtype_specific_genes
Caption: for each subtype was 408 (subtype1), 341 (subtype2), 392 (subytpe3) and 260 (subtype4), respectively (**Table S2**)  RB subtype specific genes  Click here for additional data file
Genes (397): ADAMDEC1, ADAMTS1, ADORA3, ADRA2A, AKR1C3, ALDH1A1, ALDH1A3, ALKAL2, AMIGO2, ANXA3, ANXA4, AQP9, ARHGAP18, ARHGEF3, ATP10D, BACE2, BAG3, BAMBI, BCL2A1, BCO1, BGN, BLNK, BMP2, BMP4, BMPER, BST2, BTN3A3, C1QA, C1QB, C1QC, C1R, C1S, C3, C3AR1, C5AR1, CABP5, CADM2, CAPG, CASP1, CAV1, CAV2, CCDC80, CCL18, CCL2, CCL4, CCL8, CCN1, CCN2, CCND1, CCR1, CD14, CD163, CD19, CD36, CD52, CEBPB, CEBPD, CFD, CFH, CFI, CH25H, CHI3L1, CHI3L2, CHIT1, CHST11, CLIC6, CLTRN, CLU, CNGA1, CNGB1, CNTN3, COL11A1, COL15A1, COL1A2, COL3A1, COL6A3, COL8A2, COL9A3, COLEC12, COXFA4L3, CP, CPVL, CRYAB, CSF2RB, CSGALNACT1, CSTA, CTHRC1, CTSC, CTSD, CTSK, CTSS, CXCL10, CXCL12, CXCL14, CXCL16, CYB5R2, CYBRD1, CYP1B1, CYP24A1, CYTIP, CYYR1, DAB2, DACT1, DAPL1, DCN, DCX, DDX60, DEFB119, DHRS3, DKK1, DPP10, DSP, DTX3L, ECRG4, EDNRB, EFEMP1, EGF, EGFL6, EGR2, EMP3, ENPP2, EPDR1, ERMN, EVI2A, EVI2B, F13A1, FAM110C, FAP, FAT1, FBLN5, FBP1, FCER1G, FCGR2B, FCGR3B, FERMT3, FGF13, FGL2, FNDC1, FOS, FOXC1, FRZB, FXYD5, FYB2, FZD6, FZD7, GABRG2, GALNT10, GBP1, GBP2, GBP3, GFAP, GIMAP2, GIMAP6, GIMAP7, GJA1, GLIPR1, GNAT1, GPNMB, GPR143, GPR183, GPR34, GPX3, GPX8, GREM2, GRIA2, GRM6, GUCA1B, GUCA1C, GULP1, GZMA, HBB, HCK, HCLS1, HLA-DMA, HLA-DPA1, HLA-DQA1, HLA-DRA, HMOX1, HS3ST2, HSD17B2, HTR2B, HTRA4, ID1, ID3, IER3, IFI16, IFI44, IFI44L, IFIT1, IFITM1, IGFBP6, IL10RA, IL13RA2, IL33, IL4I1, IL6, IMPG1, INSM2, ISL1, ITGAM, ITGB2, JCHAIN, KCNJ13, KIRREL3, KMO, KRT18, LAMB2, LAPTM5, LGALS3BP, LGI1, LOX, LSR, LUM, LXN, LY75, LY86, LY96, LYZ, MAB21L2, MAN1A1, MAN2A1, MAP3K8, METRNL, MGP, MICA, MITF, MLANA, MLPH, MMP7, MMP9, MNDA, MPEG1, MS4A4A, MS4A6A, MS4A7, MX1, MXRA5, MYOF, NCEH1, NCF2, NEFL, NIBAN1, NID2, NMI, NPVF, NTN4, NUPR1, NXPH1, OCA2, ODAM, OGN, OLFML2B, OLFML3, PARP12, PAX6, PCP4, PDE6A, PHACTR2, PHLDA1, PIR, PLA2G4A, PLA2G7, PLAAT4, PLAGL1, PLAT, PLBD1, PLP1, PLPP3, PLPP4, PLSCR4, PLXDC2, PON2, POU4F2, PPEF2, PPIC, PPL, PRELP, PRSS33, PSMB8, PSMB9, PTGDS, PTGER2, PTGFR, PTPRC, PTPRZ1, PTX3, PVALB, PYCARD, PYGL, RAB31, RAB38, RARRES1, RARRES2, RASSF2, RBM24, RBMS1, RCAN2, RCSD1, RDH12, RGS1, RHO, RLBP1, RNASE4, RNASE6, RP1, RPE65, RRAS, RS1, RSPO3, RTP4, S100A11, S100A4, S100A8, S100A9, SAG, SATB1, SCN2A, SEC14L5, SELENBP1, SELENOM, SELL, SERPINA3, SERPINE1, SERPING1, SFRP1, SLAMF8, SLC16A14, SLC16A4, SLC2A10, SLC2A12, SLC35D3, SLC38A11, SLC39A12, SLC47A1, SLC7A7, SLFN13, SMOC2, SNX9, SOSTDC1, SOX7, SOX8, SOX9, SPOCK1, SPRY2, SQOR, SRGN, SRPX, SSPN, ST6GALNAC2, SULF1, SULF2, SULT1C2, SYNPR, TAFA2, TAP1, TCIRG1, TFF1, TFPI2, TGFB1I1, THBS2, TIMP3, TLR1, TM4SF18, TMEM140, TMEM200A, TMEM35A, TMEM45A, TMEM47, TNFRSF1A, TNFSF10, TNFSF13, TNFSF13B, TPBG, TPD52L1, TRIM22, TRIM6, TRPM1, TRPM3, TSPAN8, TSPO, TTR, TYR, TYROBP, TYRP1, USH2A, VAMP8, VCAM1, VCAN, VSIG4, VSTM2A, VWA5A, VXN, WIF1, WLS, WNT5A, YAP1, ZCCHC24

Column: peerj-08-8873-s009.xlsx-Sheet1-Unnamed_1
Caption: for each subtype was 408 (subtype1), 341 (subtype2), 392 (subytpe3) and 260 (subtype4), respectively (**Table S2**)  RB subtype specific genes  Click here for additional data file
Genes (330): ADAMDEC1, ADAMTS1, ADORA3, ADRA2A, ALDH1A1, ALDH1A3, AMIGO2, ANXA3, ANXA4, ARHGAP18, ARHGEF3, BACE2, BAG3, BAMBI, BCL11A, BCL2A1, BCO1, BGN, BLNK, BMP2, BMP4, BMPER, BTN3A3, C1QA, C1QB, C1QC, C1R, C1S, C3, C3AR1, C5AR1, CADM2, CAPG, CAV1, CAV2, CCDC80, CCL18, CCL2, CCL8, CCN1, CCN2, CCR1, CD14, CD163, CD19, CD24, CD52, CEBPB, CEBPD, CFD, CFH, CFI, CH25H, CHI3L1, CHI3L2, CHIT1, CHST11, CLIC6, CLTRN, CLU, CNTN3, COL11A1, COL1A2, COL3A1, COL6A3, COL8A2, COL9A3, COLEC12, COXFA4L3, CP, CPVL, CRYAB, CSF2RB, CSGALNACT1, CSTA, CTHRC1, CTSC, CTSD, CTSK, CTSS, CXCL12, CXCL14, CXCL16, CYB5R2, CYBRD1, CYP1B1, CYP24A1, CYTIP, DACT1, DAPL1, DCN, DEFB119, DHRS3, DKK1, DSP, ECRG4, EFEMP1, EGF, EGFL6, EGR2, EMP3, ENPP2, EPDR1, ERMN, EVI2A, EVI2B, F13A1, FAM110C, FAP, FBP1, FCER1G, FCGR2B, FCGR3B, FERMT3, FGF13, FNDC1, FOS, FRZB, FYB2, FZD7, GALNT10, GBP1, GBP2, GBP3, GIMAP2, GIMAP6, GJA1, GLIPR1, GPNMB, GPR143, GPR34, GPX3, GPX8, GREM2, GUCA1B, GUCA1C, GULP1, HBB, HCK, HCLS1, HLA-DMA, HLA-DPA1, HLA-DQA1, HLA-DRA, HMOX1, HS3ST2, HS3ST4, HSD17B2, HTR2B, HTRA4, ID1, ID3, IER3, IFI16, IFITM1, IGFBP6, IL10RA, IL13RA2, IL33, IL6, INSM2, ITGAM, ITGB2, JCHAIN, KCNJ13, KIRREL3, KMO, KRT18, LAPTM5, LGALS3BP, LGI1, LOX, LSR, LUM, LXN, LY75, LY86, LY96, LYZ, MAB21L2, MAN1A1, MAN2A1, MAP3K8, METRNL, MGP, MICA, MITF, MLANA, MLPH, MMP7, MNDA, MPEG1, MS4A4A, MS4A6A, MS4A7, MXRA5, MYOF, NCF2, NIBAN1, NID2, NMI, NPVF, NTN4, NUPR1, NXPH1, OCA2, ODAM, OLFML2B, PAX6, PCP4, PHACTR2, PHLDA1, PIR, PLA2G4A, PLA2G7, PLAAT4, PLAGL1, PLBD1, PLPP3, PLPP4, PLSCR4, PON2, PPIC, PPL, PRAME, PRELP, PSMB8, PTGDS, PTGER2, PTGFR, PYCARD, PYGL, RAB31, RAB38, RAMP1, RARRES1, RARRES2, RASSF2, RBM24, RBMS1, RCAN2, RCSD1, RLBP1, RNASE4, RNASE6, ROBO1, RP1, RPE65, RRAS, RSPO3, S100A11, S100A4, S100A8, S100A9, SATB1, SCN2A, SEC14L5, SELENBP1, SELENOM, SELL, SERPINA3, SERPINE1, SERPING1, SFRP1, SLAMF8, SLC16A14, SLC16A4, SLC16A9, SLC27A6, SLC2A10, SLC2A12, SLC35D3, SLC38A11, SLC39A12, SLC47A1, SLC7A7, SLFN13, SMOC2, SNX9, SOSTDC1, SOX7, SOX8, SPOCK1, SPRY2, SQOR, SRGN, SRPX, SSPN, SSTR2, SULF1, SULT1C2, SYNPR, TAFA2, TCIRG1, TFF1, TFPI2, TGFB1I1, THBS2, TIMP3, TLR1, TMEM140, TMEM200A, TMEM35A, TNFRSF1A, TNFSF13, TNFSF13B, TPBG, TPD52L1, TRIM22, TRIM6, TRPM1, TRPM3, TSPAN8, TSPO, TTR, TYR, TYROBP, TYRP1, USH2A, VAMP8, VCAM1, VCAN, VSIG4, VSTM2A, VWA5A, VXN, WLS, WNT5A, YAP1, ZCCHC24

Column: peerj-08-8873-s009.xlsx-Sheet1-Unnamed_2
Caption: for each subtype was 408 (subtype1), 341 (subtype2), 392 (subytpe3) and 260 (subtype4), respectively (**Table S2**)  RB subtype specific genes  Click here for additional data file
Genes (383): ADAMDEC1, ADAMTS1, ADORA3, AGT, AKR1C3, ALDH1A1, ALDH1A3, ALKAL2, ANK3, ANXA3, ANXA4, AQP9, ARHGAP18, ARHGEF3, ATP10D, ATP1A2, BACE2, BAG3, BAMBI, BCHE, BCL11A, BCL2A1, BCO1, BGN, BLNK, BMP2, BMP4, BST2, BTN3A3, C1QA, C1QB, C1QC, C1R, C1S, C3, C3AR1, C5AR1, CAPG, CASP1, CAV1, CAV2, CCDC80, CCL18, CCL2, CCL4, CCL8, CCN1, CCN2, CCND1, CCR1, CD14, CD163, CD19, CD24, CD36, CD52, CEBPB, CEBPD, CFD, CFH, CFI, CH25H, CHI3L1, CHI3L2, CHIT1, CHST11, CLIC6, CLTRN, CLU, CLUL1, CNGA1, CNTN3, COL11A1, COL15A1, COL1A2, COL3A1, COL6A3, COL8A2, COL9A3, COLEC12, COXFA4L3, CP, CPVL, CRYAB, CSF2RB, CSGALNACT1, CSTA, CTHRC1, CTSC, CTSD, CTSK, CTSS, CXCL10, CXCL12, CXCL14, CXCL16, CYB5R2, CYBRD1, CYP1B1, CYP24A1, CYTIP, CYYR1, DAB2, DACT1, DAPL1, DCN, DCX, DDX60, DHRS3, DKK1, DNER, DPP10, DSP, DTX3L, ECRG4, EDNRB, EFEMP1, EGF, EGFL6, EGR2, EMP3, ENPP2, EPDR1, ERMN, EVI2A, EVI2B, F13A1, FABP7, FAM110C, FAP, FAT1, FBLN5, FBP1, FCER1G, FCGR2B, FCGR3B, FERMT3, FGL2, FNDC1, FOS, FOXC1, FRZB, FXYD5, FYB2, FZD6, FZD7, GALNT10, GBP1, GBP2, GBP3, GFAP, GIMAP2, GIMAP6, GIMAP7, GJA1, GLIPR1, GNAT1, GPNMB, GPR143, GPR160, GPR183, GPR34, GPX3, GPX8, GRM6, GUCA1B, GUCA1C, GZMA, HBB, HCK, HCLS1, HLA-DMA, HLA-DPA1, HLA-DQA1, HLA-DRA, HMOX1, HS3ST2, HS3ST4, HSD17B2, HTR2B, HTRA4, ID1, ID3, ID4, IER3, IFI16, IFI44, IFI44L, IFIT1, IFITM1, IGFBP6, IL10RA, IL13RA2, IL33, IL4I1, IL6, IMPG1, INSM2, ITGAM, ITGB2, JCHAIN, KCNJ13, KMO, KRT18, LAMB2, LAPTM5, LGALS3BP, LGI1, LOX, LRRC39, LUM, LXN, LY75, LY86, LY96, LYZ, MAB21L2, MAN1A1, MAP3K8, METRNL, MGP, MICA, MITF, MLANA, MLPH, MMP7, MMP9, MNDA, MPEG1, MS4A4A, MS4A6A, MS4A7, MX1, MXRA5, MYOF, NCEH1, NCF2, NDP, NIBAN1, NID2, NMI, NTN4, NUPR1, OCA2, ODAM, OGN, OLFML2B, OLFML3, PARP12, PAX6, PCP4, PDE6A, PIR, PLA2G4A, PLA2G5, PLA2G7, PLAAT4, PLAT, PLBD1, PLP1, PLPP3, PLPP4, PLSCR4, PLXDC2, PON2, POU4F2, PPEF2, PPIC, PRAME, PRELP, PRSS33, PRSS35, PSMB8, PSMB9, PTGDS, PTGER2, PTPRC, PTPRZ1, PYCARD, PYGL, RAB31, RAB38, RAMP1, RARRES1, RARRES2, RASGRP1, RBMS1, RCAN2, RCSD1, RDH12, RGS1, RHO, RLBP1, RNASE4, RNASE6, ROBO1, ROM1, RP1, RPE65, RRAS, RSPO3, RTP4, S100A11, S100A4, S100A8, S100A9, SAG, SCN2A, SEC14L5, SELENBP1, SELENOM, SELL, SERPINA3, SERPINE1, SERPING1, SFRP1, SLAMF8, SLC16A14, SLC16A4, SLC16A9, SLC27A6, SLC2A10, SLC2A12, SLC35D3, SLC38A11, SLC39A12, SLC47A1, SLC6A1, SLC7A7, SMOC2, SOSTDC1, SOX9, SPOCK1, SQOR, SRGN, SRPX, SSPN, SSTR2, ST6GALNAC2, SULF1, SULF2, SULT1C2, SYNPR, TAP1, TCIRG1, TF, TFF1, TFPI2, TGFB1I1, THBS2, TIMP3, TLR1, TM4SF18, TMEM140, TMEM200A, TMEM35A, TMEM45A, TMEM47, TNFRSF1A, TNFSF10, TNFSF13, TNFSF13B, TPBG, TPD52L1, TRIM22, TRPM1, TRPM3, TSPAN8, TSPO, TTR, TYR, TYROBP, TYRP1, USH2A, VAMP8, VCAM1, VSIG4, VWA5A, WIF1, WLS, WNT5A, YAP1, ZCCHC24

Column: peerj-08-8873-s009.xlsx-Sheet1-Unnamed_3
Caption: for each subtype was 408 (subtype1), 341 (subtype2), 392 (subytpe3) and 260 (subtype4), respectively (**Table S2**)  RB subtype specific genes  Click here for additional data file
Genes (254): ADAMDEC1, ADORA3, ADRA2A, AGT, AKR1C3, ALDH1A1, ANK3, ANXA3, ARHGEF3, ATP1A2, BACE2, BAMBI, BCHE, BCL11A, BCL2A1, BCO1, BGN, BMP4, C1QA, C1QB, C1QC, C1R, C1S, C3, C5AR1, CABP5, CADM2, CAPG, CCL18, CCL2, CCL8, CCN1, CCN2, CCR1, CD14, CD163, CD24, CD36, CD52, CEBPB, CFD, CFH, CHI3L1, CHIT1, CHST11, CLIC6, CLTRN, CLU, CLUL1, CNGA1, CNGB1, COL15A1, COL1A2, COL3A1, COL6A3, COL8A2, COLEC12, COXFA4L3, CP, CPVL, CSF2RB, CSTA, CTSC, CTSD, CTSK, CTSS, CXCL14, CXCL16, CYB5R2, CYBRD1, CYP1B1, CYP24A1, CYTIP, DNER, DPP10, ECRG4, EFEMP1, EGF, EGR2, EMP3, ENPP2, ERMN, EVI2A, EVI2B, F13A1, FABP7, FAM110C, FBP1, FCER1G, FCGR2B, FCGR3B, FERMT3, FNDC1, FOS, FRZB, GABRG2, GBP3, GFAP, GIMAP2, GJA1, GLIPR1, GNAT1, GPNMB, GPR143, GPR160, GPR183, GPR34, GPX3, GPX8, GRIA2, GRM6, GUCA1B, GUCA1C, HBB, HCK, HCLS1, HLA-DMA, HLA-DPA1, HLA-DQA1, HLA-DRA, HMOX1, HS3ST2, HSD17B2, HTR2B, HTRA4, ID1, ID3, ID4, IER3, IFIT1, IL10RA, IL13RA2, IL33, IL6, IMPG1, INSM2, ISL1, ITGAM, ITGB2, KCNJ13, KMO, KRT18, LAPTM5, LGI1, LOX, LRRC39, LXN, LY86, LY96, LYZ, MAN2A1, MAP3K8, MGP, MITF, MLANA, MLPH, MMP7, MNDA, MPEG1, MS4A4A, MS4A6A, MXRA5, MYOF, NCF2, NDP, NEFL, NIBAN1, NID2, NTN4, NUPR1, NXPH1, OCA2, ODAM, OLFML2B, PCP4, PDE6A, PIR, PLA2G5, PLA2G7, PLBD1, PLP1, PLPP4, PPEF2, PRSS35, PTGDS, PTGER2, PTPRZ1, PTX3, PVALB, PYCARD, RAB38, RARRES1, RARRES2, RASGRP1, RBMS1, RDH12, RGS1, RHO, RNASE4, RNASE6, ROM1, RP1, RPE65, RS1, RSPO3, S100A11, S100A4, S100A8, S100A9, SAG, SELENOM, SERPINA3, SERPINE1, SERPING1, SFRP1, SLAMF8, SLC35D3, SLC38A11, SLC39A12, SLC47A1, SLC6A1, SLC7A7, SMOC2, SOSTDC1, SOX9, SQOR, SRGN, SULT1C2, SYNPR, TCIRG1, TF, TFF1, TFPI2, TGFB1I1, THBS2, TIMP3, TMEM35A, TMEM45A, TNFSF13, TNFSF13B, TPD52L1, TSPAN8, TSPO, TTR, TYR, TYROBP, TYRP1, USH2A, VAMP8, VCAM1, VSIG4, VSTM2A, WIF1, WLS
